Source: Rummagene, which extracts columns of genes from supplementary tables. Genes are given as human symbols even where the study used another organism, and not in the table's order.

Genes (6): GNAI2, GAPDH, PGD, LENG8, PCBP1, TUBA1B
Column: Table_1.docx-0-SNHG1
Caption: served as endogenous controls. Primers' sequences (designed according to MIQE guideline) were provided in **Supplementary Table 1**  Sequences of PCR primers  Click here for additional data file

Paper: PMC7266976
